Paper: PMC7661042
Source: Rummagene, which extracts columns of genes from supplementary tables. Genes are given as human symbols even where the study used another organism, and not in the table's order.

Column: elife-55865.nxml--Probe
Caption: the UPR are amongst the genes that contribute to the core-enrichment of this analysis (**Table 2**)  Genes the contributed to the core-enrichment of the GSEAASNSPPP2R5BCCL2EXOSC9WIPI1KDELR3SHC1TPP1HDGFTLN1EXTL3TSPYL2MBTPS1PDIA5DCTN1DNAJC3SULT1A4PARNADD1ERN1
Genes (20): ADD1 ASNS CCL2 DCTN1 DNAJC3 ERN1 EXOSC9 EXTL3 HDGF KDELR3 MBTPS1 PARN PDIA5 PPP2R5B SHC1 SULT1A4 TLN1 TPP1 TSPYL2 WIPI1
